Paper: PMC11949333
Source: Rummagene, which extracts columns of genes from supplementary tables. Genes are given as human symbols even where the study used another organism, and not in the table's order.

Column: pmed.1004565.s001.xlsx-S1-Unnamed_1
Genes (11): CYP2B6 CYP2C9 CYP2D6 DPYD SLCO1B1 CYP2C19 VKORC1 TPMT UGT1A1 CYP3A5 HLA-B

Column: pmed.1004565.s002.xlsx-S2-Unnamed_1
Genes (10): CYP2C19 DPYD CYP2C9 TPMT CYP2D6 SLCO1B1 VKORC1 CYP3A5 UGT1A1 CYP2B6

Column: pmed.1004565.s007.xlsx-S7-Unnamed_1
Genes (7): CYP2C19 CYP2C9 SLCO1B1 CYP2D6 CYP3A5 DPYD TPMT
